Paper: PMC8744399
Gene lists read by software from the paper's tables and supplementary files (Rummagene). Names were converted to human gene symbols, whatever the organism studied; row order is not kept.

Column: mmc3.xls-Sup_file_2-Supplementary_file_2_The_complete_list_of_rare_unique_SVs_related_to_STAR_methods
Caption: 3, 4, 5, 6, 7, and 8. All these SVs were confirmed by qPCR (**Data S2**)  Data S2. The complete list of rare/unique SVs
Genes (939): CPE, CIRSR, IL4R, NEDD4L, FAP, EMC7, PARD3, ACSL6, KRT15, THOC1, BICDL1, CTH, ELOVL5, CRLF3, CRYL1, PCDH11X, WAPL, MICAL3, TMEM213, PBX3, PATJ, SEL1L2, CNTNAP3, ZMAT4, LAPTM4B, TCERG1, UNC13B, NTN1, CNTN4, LALBA, FBXL13, CADM1, WWOX, DOK6, MNAT1, CNTLN, SLC6A6, TNN, TENM4, NCAM2, METAP1, GABBR2, SNAP91, PRIMPOL, MAML2, RIMS2, RYR2, POM121C, SIMC1, PRPH, CBFA2T2, ACSL4, SDC3, CSPG4, PEX5L, NBAS, EPHB1, ZNF423, MYO19, MGAT4C, DRC2, PHLPP2, SLC14A2, UNC13C, AKAP14, DSC2, XYLT1, TMEM132D, KCNIP4, AGBL4, STPG2, VPS53, AFF2, EBF3, CTNNA1, MOV10, GABRB1, EPHA6, IFRD1, FUT8, ST6GAL1, BMP2K, FKTN, TINAG, TMEM168, SLC2A13, ROBO1, SH3GL3, MAGEA11, FSTL4, EVA1C, SLC4A4, DIAPH2, ZHX2, PIP4K2A, ZNF99, KCNH7, FAM20A, ENOSF1, SPAG16, XPR1, SYNPR, EIF4G3, RNGTT, DENND1B, EEA1, FUT9, LAMP2, TSHZ2, RP1L1, CREBRF, NKAIN2, PRKAB2, KATNA1, EGF, GTF2H5, XRN1, BBS2, PRKCZ, TXK, ZMYM5, FAM234A, CEP83, IFTAP, CDH19, GABRG2, TTC27, ZNF586, OSBPL10, NFASC, PFKP, XPO6, PTPRN2, ZNF618, ARHGEF28, TMEM143, HYDIN, RNF24, WNK1, MYT1L, DIP2C, MMP19, JMJD1C, ARHGAP39, SPPL2A, AP1S3, ADGRL3, PPFIA2, SPATS2, CCR3, AGTPBP1, LRRTM4, DOCK3, PRDM15, RGL1, PUS7L, STK35, ALMS1, PRAG1, PPFIBP1, TNKS, PBRM1, HEXB, PCDH9, PDCD1LG2, VWA3A, ATP8A1, SLC23A2, MTHFD1L, OR11H2, CA6, WDR70, NSG1, PLEKHF1, SLC25A21, KIRREL3, ENAH, SLC39A11, CTNNA3, CALB2, CDK14, JAKMIP1, LTBP1, SLCO1B3, SPECC1, ALLC, CCDC102B, SMOC1, AGPAT4, KBTBD11, ZNF609, PDZRN3, SNX29, SERPINB3, UBR3, CRTAC1, COQ8A, UNC79, ABCB11, TPO, ATP6V1G1, ELP4, GRID2, NMNAT1, RBFOX2, DHRSX, GRIK2, HSD17B11, SAMTOR, HS6ST3, AKAP13, DNAJA3, GOSR1, SFMBT1, SLC46A2, SOS2, ATP8A2, ZFHX4, TBXAS1, CFAP44, APBB2, POLA1, GRM1, DIP2B, DECR1, TRMT61B, MTOR, TBC1D24, MAPKAP1, ZFAT, ELAPOR1, GRIN2A, SCP2, NFIB, CPNE8, CLEC2L, FBN2, SASH1, RRAGB, PIK3C2G, ASXL1, BBOF1, MACROD2, SDHC, FCGR2B, CHID1, TACR3, ZNF394, RHBDL2, COMMD10, MEOX1, COL4A1, SLIT2, CNTNAP5, CDKL1, ZNF18, KCNN3, CACNA2D1, MRPS9, TNFRSF10D, FANCC, PREX1, GPC5, SORL1, AP3B1, LRRC74A, DUXA, TBC1D32, LMNB1, IQGAP2, SMOC2, DPP10, C9, RABGAP1L, MALRD1, PIBF1, RGS7, EXOC6B, SUGCT, GRID2IP, CFHR3, STK3, NBPF11, SEC14L2, ZNF185, PTTG1IP, EPHA3, TRAPPC9, CNTN3, KCNN2, CABYR, NR3C1, USP13, CDH13, ANKMY1, MARK3, BOD1L1, IL1RAPL1, SPAST, SLC25A16, FAM193A, DAGLB, ATAD3A, HMCN1, PHLDB3, SMPD4, CRB1, NFAM1, ARHGAP32, TRIM49, RTL4, CARD11, ABCA13, FBRSL1, STX8, CNTN5, DPYSL3, HMGCLL1, RAB28, IL15, VAPB, PGM2, IMMP2L, FYTTD1, CHST15, ZNF106, LRIF1, CAMKK1, TMEM132C, TAF3, TSEN2, RNF125, LIMCH1, ABCC4, NUP98, SPATA17, MANBA, AQR, PDE1C, IL1RAPL2, MIMS1, ADCY2, CORIN, DYNC2H1, ANKRD33B, PDGFD, ZNF675, PCGF3, ALK, PRKG2, STAG2, TRIM24, DNER, LRRC8D, NCEH1, GALNTL5, CPNE4, OLFM3, TFDP2, REPS2, GABRA3, DLG2, VAV2, DNAH14, CAMKMT, PRKCB, P2RY2, ZFP42, EDDM3B, TMPRSS11E, TCN1, CNBD1, APOO, SEC11A, FRMD5, AFG1L, PPARA, ST3GAL3, LAMA2, NACC2, FBXO11, LAMB4, DNAJB13, TTC28, KDSR, RASA4, BMPR1A, UTRN, L3MBTL4, TSPAN5, NRXN1, KLF7, RBM43, ADK, ADGRG6, DNM3, WDR33, ZBTB8A, ORM1, RAP1A, ENTPD7, FAM78A, AGMO, ARMH1, NOTCH2, TMEM64, TRIM44, JARID2, SNTG1, ADAMTS17, DPP6, TRPV3, SORT1, MINK1, CAMTA1, SNRPC, CES1, USH2A, C5orf63, CALD1, SLC44A5, UNC5C, LNX2, YTHDC2, CD6, FRYL, PDE4D, TRIP12, DDI2, RSF1, CSMD1, BACH2, BIRC6, IL31, CCDC7, RAI1, DUX4, PPWD1, ANKLE1, TPK1, TUBA8, FRS2, PACS1, LMO7, PHACTR4, PIWIL2, PRAMEF9, PLXNA4, FER, GNG7, ZNF438, ALPK3, ASCC1, TMTC1, ZNF425, KCNQ1, EFCAB6, ATP13A4, ZNF253, RMND5A, ZNF729, TNS3, KAT6B, NUGGC, DCC, KRTAP20-2, RAB5A, PTPRM, PPP1R9A, COL23A1, LCORL, SLC38A4, CCDC148, RAPGEF4, GRID1, OCA2, CDH10, RBM28, C1orf53, CHRNB3, TERB2, ST3GAL4, IL33, DOCK8, ROR1, ACSBG1, ZNF415, AGAP1, APOBEC3F, PLEKHG1, PTN, ZDHHC11, OR2T2, CASP10, IQCJ-SCHIP1, IL32, CFTR, TENT4B, RBMS1, MOGAT2, GMDS, TENM3, PCP4L1, LPIN2, KCNIP1, MUC19, STIM1, HTR3C, MTCL1, ADGRB3, ADGRD1, NEB, PPP4R4, AZI2, FHIP1A, STARD9, NCBP3, UVRAG, AOPEP, FAM13A, PKD2L1, XKR4, STUM, PTPRG, IFNGR2, PPP3R1, TBC1D1, MAST2, TMPRSS12, ADAMTS12, TMEM106B, NDUFA12, CDH4, BICRA, YIPF7, S100A10, NR1H4, NYAP2, ZFP2, NUMA1, MBD5, DCBLD1, NOMO3, PDGFC, SLC1A2, LMNTD1, FMN2, IFT56, DENND4C, ENTREP1, CHL1, VNN2, ABL1, SNED1, POLR1B, AMMECR1, MORN3, LARGE1, GHR, STARD6, LINGO2, SPATA21, DMRTA1, CTF1, TRHDE, GRK5, CTNND2, PEX1, THRB, AUTS2, AGAP6, SEMA3E, GSE1, ZNF367, CYP11B2, RCAN2, OPCML, NFATC1, NRG4, MAGI2, SH3KBP1, MAP1B, SLC22A3, NUP35, HERC4, YWHAE, KAZN, DNAH6, HMSD, DNAH9, DGKK, CAMK1D, NCOR1, DLGAP5, ARHGAP30, BAHD1, ANO10, TIAM1, SLC7A13, TSNARE1, ZNG1B, MOV10L1, CCDC42, H3-3B, PKD1L2, NSMCE2, TSPAN11, NIBAN1, DDR2, EIF3H, PROS1, MYOF, PPFIA1, CD109, PKD1L3, MGARP, LUZP2, CLEC12B, ZNF229, SIDT1, PDE7B, NME8, SLC9A9, MAGI3, KHDRBS2, CTR9, PLAG1, SUCLG2, GINS3, FBXO36, ZNF208, OSBPL8, PARD3B, RETNLB, NFXL1, NCALD, TTC7A, ANK2, EMC2, AGGF1, LCMT1, NPAS3, NDST1, SRGAP1, PRTG, EMP3, ALOXE3, NCAM1, NELL1, SGSM1, ANKIB1, UBC, SRPK1, TAFA2, STK39, CERS3, NUFIP2, LRP8, RPRML, TMEM232, ATRNL1, SLC28A1, SNRNP40, JAM3, ADGRF5, PDE6A, ROBO2, BRWD3, KLHL7, OAS3, PTK2, TBC1D19, SNTG2, RRM1, ENTPD5, DUSP22, MED27, TTC8, ZNF443, NUBPL, SERPINE1, PAK4, TRPV1, ITGB8, NEGR1, FBXO34, ALX4, MOCOS, CFAP46, DAZ1, ADIPOR2, EFCAB5, ITIH5, DPP4, GNAI1, RESP18, SLC9A8, HCN1, ZDBF2, FARS2, POLN, MCTP1, PPP2R5E, WAS, CSTB, COLGALT2, CAPZA1, PCDH15, NAAA, ANKRD11, TMEM135, ST6GALNAC3, PLEKHH1, NRIP1, DNHD1, STARD13, DNAAF4, TAS2R39, VPS13B, TENM2, CFAP97, SH3RF2, TMEM117, PXDNL, ANKS1A, VGLL4, CTNNA2, TRPM6, ADAM10, MAP4, SGCZ, RASSF6, HMGN5, TMTC2, KDM3B, NCOA7, ARL15, ARHGAP11A, GARIN1A, CHRDL1, TRPM3, TRERF1, TMEM65, COLEC12, DNAH12, STXBP1, GABRG3, SPDYC, FGF13, TXNDC11, UBXN4, HAPLN1, PILRB, IYD, EHD4, EDA2R, GPR39, TMCC3, HRNR, PRDM9, SATB2, GLIS3, PRDM16, IFI16, CDH1, KCNB2, TSTD3P, NCKAP5, ZC3H6, LRP2, PRKN, GNAQ, POTEA, ATP11C, FAM220A, OR4C15, TYW1, KCNK10, SOX5, PLAC9, RNF216, TNFRSF13B, FANCM, PPP1R12C, ZNF804B, VIT, PECR, CNST, NBPF4, ARRB1, IFT25, UBAP1, PDE4B, NRBF2, RPS6KA2, ZNF594, GRIP1, AIG1, POT1, RB1, SLC12A6, SDK1, MEI1, UBE4B, ADGRV1, SLC5A8, SNX14, NAA15, FSIP2, UBE4A, CSMD3, CUL2, RBP7, OR2L13, CFDP1, RAB31, DUSP19, SLC9A1, PTPRQ, EDEM2, KLHL1, PHF10, CCDC169-SOHLH2, SRFBP1, SPANXB1, C8orf34, PRKG1, TTLL5, ANOS1, ARHGAP20, DENND1A, TYW1B, KCNAB1, BANP, CCSER1, GRM8, OLFM2, MAP7, PRR12, COL14A1, GFM2, SLC16A5, EYA3, ASRGL1, PRKCH, PDE10A, UBXN11, LDLRAD4, CATSPERE, WASF2, DTNB, SLC35F1, CENPC, FGD1, UBE2E3, RNF220, PCSK5, UBAP2, NUDT4, KDM4C, HELT, DAB2IP, MSH3, NUB1, RPTOR, APOLD1, MYLK4, APOH, NDUFS1, GALNTL6, SQOR, EPHA7, PLCG2, GRIA1, FHIT, ASB5, LRRC59, APBA1, SMURF1, EPB41, AR, WDR17, ZNF77, PLCL2, AGAP9, PPM1L, STXBP5L, RNF130, PRAMEF6, PIK3R3, MIA2, DMD, HIBADH, NKAIN3, GRIK1, LSAMP, JAZF1, MAP1S, FHOD3, PTGER3, PPP2R2B, THEMIS, SLC38A9, ULK4, LRP1B, XPNPEP2, MTSS1, NEURL1B, GALNT11, BTBD9, TMEM87B, SENP1, BRINP3, CD48, WDPCP, PPP6R3, WDR62, CDK12, SLC29A4, ETV6, APAF1, RDH16, MTA3, LEO1, USP32, SGPL1, TRIM48, CEP68, STAG1, ZNF407, ELOVL7, TLCD3A, COL18A1, IGF2R, JMY, AHI1, SCLT1, HEATR4, FCRL3
